Gene lists read by software from the paper's tables and supplementary files (Rummagene). Names were converted to human gene symbols, whatever the organism studied; row order is not kept.

Genes (7): F3 F9 F2 F8 F5 F7 ATP5PF
Column: molecules-27-07004.nxml--Code
Caption: responses. The spreadability values varied according to the nature and concentration of the polymers (**Table 1**)  Physicochemical characterization of smart mucoadhesive buccal gelsF1F2F3F4F5F6F7F8F9

Paper: PMC9608223
